Paper: PMC12027591
Source: Rummagene, which extracts columns of genes from supplementary tables. Genes are given as human symbols even where the study used another organism, and not in the table's order.

Column: ijms-26-03690.nxml-Table_2-Gene
Genes (10): ACSL1 FTO FABP4 CD36 PDE3B G0S2 ABCG1 SCD LPL KLF4
